Paper: PMC13768332
Source: Rummagene, which extracts columns of genes from supplementary tables. Genes are given as human symbols even where the study used another organism, and not in the table's order.

Column: 41419_2026_9183_MOESM1_ESM.docx-2-NMF1
Genes (23): RPL7A, CPA3, BIRC3, MT-ND3, MT-CO1, MT-CYB, MT-CO2, TNFAIP3, MT-ND4, NFKBIA, B2M, MT-ND1, TMSB4X, FOSB, EEF1A1, SRGN, TPT1, MT-CO3, TPSAB1, TMSB10, MT-ATP6, TPSB2, BTG2

Column: 41419_2026_9183_MOESM1_ESM.docx-2-NMF2
Genes (22): UBB, TMSB4X, SRGN, MT-CO2, MT-ATP6, CALM2, MT-ND4, CPA3, EEF1A1, TPT1, MT-ND1, MT-ND3, ACTB, CAPG, S100A4, B2M, MT-CO3, TPSAB1, ANXA1, NFKBIA, MT-CO1, TPSB2

Column: 41419_2026_9183_MOESM1_ESM.docx-2-NMF3
Genes (22): TPSB2, EEF1A1, S100A4, MT-ATP6, MT-CO3, ACTB, MT-ND3, MT-CO2, TPT1, TMSB10, CPA3, TPSAB1, TMSB4X, SRGN, MT-ND4, MS4A2, B2M, VIM, MT-CYB, MT-ND1, MT-CO1, RPL7A

Column: 41419_2026_9183_MOESM1_ESM.docx-2-MNF4
Genes (23): DUT, HMGB1, PCLAF, HINT1, TUBA1B, CFL1, EXD3, STMN1, TUBB, MT2A, PPIA, PTTG1, H4C3, H2AZ1, PTMA, ACTB, PFN1, HNRNPA2B1, HMGB2, HMGN2, RAN, LGALS1, H2AZ2

Column: 41419_2026_9183_MOESM1_ESM.docx-2-NMF5
Genes (24): MT2A, ACTG1, PFN1, TMSB4X, CPA3, HLA-A, VIM, HLA-C, EEF1A1, S100A4, HLA-B, TIMP1, TPSAB1, ACTB, CLU, CAPG, LGALS1, CFL1, B2M, CD52, S100A11, RAC2, NSMCE1, TPSB2
